Paper: PMC9191557
Gene lists read by software from the paper's tables and supplementary files (Rummagene). Names were converted to human gene symbols, whatever the organism studied; row order is not kept.

Column: medi-100-e28132.nxml--Target_Symbol
Caption: Through the GeneCard database, a total of 1**2**  Targets of Danshen action on MIRIAKT1IL-6VEGFAMAPK1STAT3CASP3PTGS2FOSMYCJUNMAPK14BCL2L1CCND1IL-10MMP9RELAPPARGICAM1IL-4MMP2ESR1IL-2HMOX1CASP9NR3C1IFNGAPPNFKBIACDKN1AMDM2NOS2MMP1CD40LGGSK3BOPRM1CASP7ADRB2BIRC5ACHEOPRD1BCL2PTGS1GSTP1SLC6A4HTR3AITGB3EDNRAPTGESAKR1B1TYRSLC6A3INSRPCNACHRM2FASNECE1SLC6A2NR3C2KCNH2CHRM3SCN5A
Genes (61): AKT1, CCND1, APP, ESR1, ICAM1, MAPK14, KCNH2, PTGS1, SCN5A, MAPK1, SLC6A3, BCL2L1, BCL2, IL4, BIRC5, CASP9, MMP2, SLC6A4, IL2, NR3C2, ECE1, MMP9, NR3C1, CDKN1A, INSR, IFNG, ADRB2, ITGB3, HTR3A, HMOX1, MDM2, SLC6A2, PTGS2, OPRD1, PPARG, PTGES, NOS2, NFKBIA, CHRM2, STAT3, GSTP1, PCNA, CASP3, CHRM3, ACHE, EDNRA, IL6, MYC, VEGFA, FOS, JUN, TYR, AKR1B1, CD40LG, CASP7, RELA, IL10, FASN, GSK3B, MMP1, OPRM1
